Paper: PMC5503218
Source: Rummagene, which extracts columns of genes from supplementary tables. Genes are given as human symbols even where the study used another organism, and not in the table's order.

Column: jcp-22-074.nxml--Gene
Caption: constitutional mismatch repair deficiency syndrome, which is characterized by the development of childhood cancers (**Table 2**)  Relative frequencies of recently identified molecular abnormalities in chronic myelomonocytic leukemiaASXL1EZH2TET2DNMT3AIDH1IDH2JAK2NRASKRASNOTCH2FLT3SRSF2SF3B1U2AF1RUNX1SETBP1TP53
Genes (17): U2AF1 TP53 IDH2 TET2 FLT3 RUNX1 SF3B1 DNMT3A NOTCH2 EZH2 NRAS SRSF2 IDH1 KRAS JAK2 ASXL1 SETBP1
